Gene lists read by software from the paper's tables and supplementary files (Rummagene). Names were converted to human gene symbols, whatever the organism studied; row order is not kept.

Genes (355): ABCA7, ABO, ACACB, ADAMTSL4, ADAP2, ADCY7, ADCY9, ADGRD1, ADH1A, ADH4, ADH6, AEBP1, AGO1, AGR3, AIDA, AJM1, AKR1C2, ALKBH7, AMH, AMIGO1, AMIGO3, AMN, AMZ1, ANKRD33B, ANTKMT, AOC3, APC2, ARHGAP23, ARHGEF6, ARL6IP4, ATAD3C, AURKAIP1, BAHCC1, BAIAP2, BAIAP3, BCAM, BFSP1, BIRC3, BMPER, BNIPL, BSND, BTN1A1, C19orf25, C1QTNF4, C1S, C3orf85, CACNA1G, CACNA1H, CACNA1S, CARS2, CASKIN1, CATSPERG, CBARP, CCDC61, CCDC62, CCDC85B, CCDC88B, CCDC9, CD24, CD58, CDC42SE2, CDKN2B, CDKN2D, CELSR1, CFAP251, CFAP43, CFAP92, CHLSN, CHST6, CLDN1, CLDN12, CLEC18B, CNR2, COL11A2, COL1A1, COL20A1, COL27A1, COL28A1, COL7A1, COMTD1, COQ8A, CROCC, CSPG5, CTAG1A, CTAG1B, CUEDC1, CUTA, CYP26B1, CYP2E1, CYS1, D2HGDH, DBNDD1, DENND3, DGKQ, DHDH, DHRS2, DNAH10, DNAH17, DRD4, DYSF, EBPL, ECI1, EFR3B, EPOR, EPPK1, ESPN, EXTL2, FAM174C, FAT2, FBN1, FBXL15, FBXL19, FCGBP, FCN3, FER1L6, FFAR1, FOXC2, FOXO6, FSCN1, FSCN2, FUOM, FUT6, GAGE12D, GALNT8, GDAP1L1, GINS4, GIPR, GJC2, GNG5, GRIK4, HCRT, HDGFL2, HDGFL3, HIVEP1, HLA-DMB, HLA-DPB1, IL11, IL33, IRF7, ITGAM, JAG2, KBTBD8, KCNK6, KCNQ4, KEL, KIF26A, KIFC3, KLC3, KPNA7, KYAT1, L1TD1, LAMTOR4, LGR5, LHX1, LIME1, LRRC26, LRRN4CL, LTBP2, LTBP3, LYPD3, LYZ, LZTFL1, MANSC1, MAPK8IP2, MBLAC2, MCRIP1, MED18, MELTF, MFNG, MGAM2, MGAT5, MIER2, MLF1, MMP1, MOAP1, MOSMO, MPST, MRPL41, MSS51, MTCL2, MTTP, MUC20, MUC7, MXD3, MXRA7, MXRA8, MYH4, MYO3B, NCKAP1L, NDUFB4, NEFH, NES, NETO2, NFASC, NFATC4, NGFR, NKD1, NME1-NME2, NMUR2, NOTCH3, NPDC1, NR2F6, NRTN, NT5M, NUBP2, NUDT18, NWD1, NXPE3, NXT2, OBSCN, OTUD7A, OXCT2, PAGR1, PAPLN, PAX5, PCDHA10, PCDHA4, PCDHA5, PDE1B, PDIA2, PDP2, PGRMC2, PHKG1, PHLDB1, PHLDB3, PIDD1, PLCG2, PLCL1, PLCXD1, PLEKHD1, PLXND1, PMM1, PNPLA7, POF1B, POU2F2, POU5F1, POU5F1B, PPM1K, PPP1R16B, PPP1R37, PRR19, PSTPIP1, PTPRO, RAPSN, RASA4, RASGRP3, RASSF5, REEP2, RELN, RENBP, RND1, ROS1, S100A11, S100B, SDK1, SEPTIN5, SGSM1, SHANK3, SHISA2, SLC14A1, SLC19A2, SLC22A1, SLC22A13, SLC25A2, SLC25A43, SLC37A2, SLC39A13, SLC4A8, SLC66A2, SLFNL1, SNAI1, SOX6, SPATA2L, SPOCK2, SPRED3, SRL, SRP14, ST3GAL1, ST3GAL5, STK11, STON1, SULF1, SUMO3, SYCP3, SYNE4, SYNM, SYNPO2, SYT5, TARDBP, TBX2, TEDC1, TEF, TEX14, TEX22, TGFBR2, TGIF2, TIGD3, TIMM29, TM4SF20, TMEM238, TMEM39A, TMEM86B, TMEM91, TNFRSF13C, TNXB, TOGARAM2, TOR4A, TPGS1, TPPP3, TRABD2B, TRAPPC5, TREX1, TRIM32, TRIM73, TRIM74, TRPV1, TSLIG3C, TSPAN10, TSR3, TTLL10, TTLL3, TUBB2A, TYSND1, UBFD1, UBTD1, USH2A, UVSSA, VAMP7, VMAC, VPS37D, WDR74, WDR97, WFIKKN1, WFIKKN2, WTIP, XIAP, YJEFN3, ZCCHC24, ZDHHC11, ZDHHC12, ZIK1, ZNF101, ZNF251, ZNF33B, ZNF418, ZNF423, ZNF433, ZNF500, ZNF546, ZNF551, ZNF556, ZNF775, ZNF814, ZNF844, ZNF883
Column: 41467_2024_48031_MOESM4_ESM.xlsx-Supplementary_table_3-Unnamed_11

Genes (367): ABCA7, ABO, ACACB, ADAMTSL4, ADAP2, ADCY7, ADCY9, ADGRD1, ADH1A, ADH4, ADH6, AEBP1, AGO1, AGR3, AIDA, AJM1, AKR1C2, ALKBH7, AMH, AMIGO1, AMIGO3, AMN, AMZ1, ANKRD33B, ANTKMT, AOC3, APC2, ARHGAP23, ARHGEF6, ARL6IP4, ATAD3C, AURKAIP1, BAHCC1, BAIAP2, BAIAP3, BCAM, BFSP1, BIRC3, BMPER, BNIPL, BSND, BTN1A1, C19orf25, C1QTNF4, C1S, C3orf85, CACNA1G, CACNA1H, CACNA1S, CARS2, CASKIN1, CATSPERG, CBARP, CCDC61, CCDC62, CCDC85B, CCDC88B, CCDC9, CD24, CD58, CDC42SE2, CDKN2B, CDKN2D, CELSR1, CFAP251, CFAP43, CFAP92, CHLSN, CHST6, CLDN1, CLDN12, CLEC18B, CNR2, COL11A2, COL1A1, COL20A1, COL27A1, COL28A1, COL7A1, COMTD1, COQ8A, CROCC, CSPG5, CTAG1A, CTAG1B, CUEDC1, CUTA, CYP26B1, CYP2E1, CYS1, D2HGDH, DBNDD1, DENND3, DGKQ, DHDH, DHRS2, DNAH10, DNAH17, DRD4, DYSF, EBPL, ECI1, EFR3B, EPOR, EPPK1, ESPN, EXTL2, FAM174C, FAT2, FBN1, FBXL15, FBXL19, FCGBP, FCN3, FER1L6, FFAR1, FOXC2, FOXO6, FSCN1, FSCN2, FUOM, FUT6, GAGE12D, GALNT8, GDAP1L1, GINS4, GIPR, GJC2, GNG5, GRIK4, HCRT, HDGFL2, HDGFL3, HIVEP1, HLA-DMB, HLA-DPB1, IL11, IL33, IRF7, ITGAM, JAG2, KBTBD8, KCNK6, KCNQ4, KEL, KIF26A, KIFC3, KLC3, KPNA7, KYAT1, L1TD1, LAMTOR4, LGR5, LHX1, LIME1, LRRC26, LRRN4CL, LTBP2, LTBP3, LYPD3, LYZ, LZTFL1, MANSC1, MAPK8IP2, MBLAC2, MCRIP1, MED18, MELTF, MFNG, MGAM2, MGAT5, MIER2, MLF1, MMP1, MOAP1, MOSMO, MPST, MRPL41, MSS51, MT-ATP6, MT-ATP8, MT-CO1, MT-CO2, MT-CO3, MT-CYB, MT-ND1, MT-ND2, MT-ND3, MT-ND4, MT-ND4L, MT-ND5, MTCL2, MTTP, MUC20, MUC7, MXD3, MXRA7, MXRA8, MYH4, MYO3B, NCKAP1L, NDUFB4, NEFH, NES, NETO2, NFASC, NFATC4, NGFR, NKD1, NME1-NME2, NMUR2, NOTCH3, NPDC1, NR2F6, NRTN, NT5M, NUBP2, NUDT18, NWD1, NXPE3, NXT2, OBSCN, OTUD7A, OXCT2, PAGR1, PAPLN, PAX5, PCDHA10, PCDHA4, PCDHA5, PDE1B, PDIA2, PDP2, PGRMC2, PHKG1, PHLDB1, PHLDB3, PIDD1, PLCG2, PLCL1, PLCXD1, PLEKHD1, PLXND1, PMM1, PNPLA7, POF1B, POU2F2, POU5F1, POU5F1B, PPM1K, PPP1R16B, PPP1R37, PRR19, PSTPIP1, PTPRO, RAPSN, RASA4, RASGRP3, RASSF5, REEP2, RELN, RENBP, RND1, ROS1, S100A11, S100B, SDK1, SEPTIN5, SGSM1, SHANK3, SHISA2, SLC14A1, SLC19A2, SLC22A1, SLC22A13, SLC25A2, SLC25A43, SLC37A2, SLC39A13, SLC4A8, SLC66A2, SLFNL1, SNAI1, SOX6, SPATA2L, SPOCK2, SPRED3, SRL, SRP14, ST3GAL1, ST3GAL5, STK11, STON1, SULF1, SUMO3, SYCP3, SYNE4, SYNM, SYNPO2, SYT5, TARDBP, TBX2, TEDC1, TEF, TEX14, TEX22, TGFBR2, TGIF2, TIGD3, TIMM29, TM4SF20, TMEM238, TMEM39A, TMEM86B, TMEM91, TNFRSF13C, TNXB, TOGARAM2, TOR4A, TPGS1, TPPP3, TRABD2B, TRAPPC5, TREX1, TRIM32, TRIM73, TRIM74, TRPV1, TSLIG3C, TSPAN10, TSR3, TTLL10, TTLL3, TUBB2A, TYSND1, UBFD1, UBTD1, USH2A, UVSSA, VAMP7, VMAC, VPS37D, WDR74, WDR97, WFIKKN1, WFIKKN2, WTIP, XIAP, YJEFN3, ZCCHC24, ZDHHC11, ZDHHC12, ZIK1, ZNF101, ZNF251, ZNF33B, ZNF418, ZNF423, ZNF433, ZNF500, ZNF546, ZNF551, ZNF556, ZNF775, ZNF814, ZNF844, ZNF883
Column: 41467_2024_48031_MOESM4_ESM.xlsx-Supplementary_table_3-Unnamed_19

Genes (32): ABCB10, AKR1C1, BCL2A1, CES1, CHI3L2, COL4A6, CREG2, CSF3, CXCL8, CYP27C1, DDX4, EDA2R, FAM110B, FAM111A, IDO2, IL31RA, INHBA, ITIH3, KCP, MPV17L, MYO1B, NFASC, PLA2R1, RGS2, SLC15A3, SLC7A2, SYTL3, TGM5, TRIB1, ZNF620, ZNF628, ZP2
Column: 41467_2024_48031_MOESM5_ESM.xlsx-Table_S4-Unnamed_11; 41467_2024_48031_MOESM5_ESM.xlsx-Table_S4-Unnamed_19

Paper: PMC11068728
